Source: Rummagene, which extracts columns of genes from supplementary tables. Genes are given as human symbols even where the study used another organism, and not in the table's order.

Genes (5): ARPC1B, BTN3A2, S100A12, TRIM27, SAXO6
Column: 12885_2025_Article_14693.nxml-Table_1-hgnc_symbol; 12885_2025_14693_MOESM1_ESM.xlsx-Table_S8-Unnamed_2

Genes (968): GRHL2, GP6, GLI3, SPRR4, VAV3, JAM3, NOX4, JPH1, PKD2L2, CELF2, LPAR2, NOX3, LCE1C, MYL1, GJA1, LCE1A, CUBN, ST6GALNAC3, RXFP2, GCSAML, FREM3, PRC1, NEUROD4, KHDRBS2, ABCA13, STAG1, SLC10A6, CDKL2, KRT32, OR52J3, CDH18, ZNF879, LCE4A, DNAI2, OR52A1, TMEM225, KRT2, HCN1, PTPRZ1, NAV1, DNAJA4, STK32A, SGCD, PXDNL, CRB1, NEBL, PCLO, PPP2R2B, NLRP4, CPVL, ZNF391, PGLYRP3, NOS1AP, GIP, PRICKLE1, PGLYRP2, KCTD16, ZAR1, OR3A2, ADCY2, PPP1R14A, DLG2, NSG1, CXCR4, RGS17, NLRP2, FLRT2, CFTR, KRTAP4-5, PGLYRP4, TAFA1, ZNF536, KIAA1549L, PRKAR2B, SHISA2, MFAP5, ITPRID1, ADGRL3, PITX1, DSCAML1, SPRR2B, NKX2-4, GFRAL, GABRB3, OR2G6, AJAP1, NPNT, ITGAE, BRINP2, BMP7, ANKS3, HRH1, STAG3, PLCB4, ZP4, OR5V1, GABBR1, KRTAP21-1, OR2L8, HLA-DQB2, UNC80, ANKS1B, KCNH8, SLC27A6, KCND2, CTNNA2, GRM8, OR51G1, TESPA1, APCDD1, EFNB2, TNR, CX3CR1, DRGX, RNF182, WFDC6, DCD, PKIA, WRAP73, RGS6, KCNQ5, CRYGD, OSR2, LRRC7, SERPINB11, KIRREL1, GALNT17, REG1B, BTLA, OR2G2, FPR2, OR5AC2, CDH12, OR51L1, TNIP3, SLCO5A1, CPZ, KCNIP4, CLXN, HBG1, CDH20, RIMKLB, DST, ZNF98, PDZRN3, RYR2, BCAT1, FNDC11, MAPK10, XYLT1, OR11L1, SYN2, S100A12, COL6A3, CDH11, OR8K1, CELSR3, UBE2E1, PRRT1, MBOAT2, KCTD8, SNTG2, IL5RA, OR51E2, ANO4, OR5AR1, OTX2, CLEC4E, OR6N2, KRTAP1-5, LAIR1, OR8U1, ZFP64, C10orf90, KCNQ2, OBSL1, TMEM196, GALNT5, DPP6, TNS1, PRMT8, VGLL3, XKR4, LHFPL4, MKRN3, ARHGEF10, FCRL4, FAR1, CSMD1, NLGN1, CADPS, ATXN1, KRTAP15-1, SPAG16, IRX1, SYT9, CLSTN2, CRMP1, KIF26A, OR51I1, VWC2L, CSRNP3, SLC8A1, THBS2, CLEC7A, PRL, EPHA6, CACNG3, SLITRK6, TAMALIN, NTSR1, KDM4E, POM121L12, EYS, CCND2, SLC30A8, ENTREP2, PRKCQ, FOXE3, AARD, CRHR2, HS3ST2, TCN1, LINGO2, OLFM1, ZNF804B, ASTN2, COL6A5, EGFLAM, B4GALNT3, OR2T8, ACP1, KCNIP1, PTPRC, C8orf34, OR2M4, SULF1, KLRC1, CAMK4, PRDM2, S100A8, PYHIN1, PLEKHG4B, KRT26, PDGFD, DEFB135, IGFBP7, MECOM, YIPF7, DISC1, APC, CASP14, TTYH2, DSCAM, RNF212, OR8U8, USH2A, CAMK2G, TRIM67, BMP5, LELP1, HLA-DQA2, TLL1, MAP3K6, SIM1, ADAM29, MUC6, OR52R1, BOLL, CNBD1, ZBP1, NRG3, PHACTR3, JHY, XKR6, MUC5B, SPATA19, EPHB1, LILRA5, WNT7A, OR14A16, NR2E1, OR4D1, TSHB, PDZRN4, PCDH7, IRX2, CLDN8, CACNA2D4, ZNF831, KCNG4, CD1A, C4orf50, CNTN4, MYOM2, NXPE2, PIK3CG, OR6K6, TRDMT1, GJA3, RALYL, FPR3, RADIL, SLC6A3, PAX4, SERTM1, FSCN1, AKR1B1, ZNF783, NDST3, RUNX1T1, KCNB2, NTF3, SCG5, PTPRE, MYT1L, PDE6B, CHGA, CTHRC1, CALCR, FREM2, GABRA1, OR5B3, PTPRS, PROP1, LCE1B, DLGAP1, IGSF21, AIM2, COL1A2, SLC9A9, ZNF285, KCNA7, WFDC10B, GAREM2, SYT3, GNGT1, NLRP11, ALDH1L2, GLI2, NXPE4, CYB5R2, CACNA1B, OR51B2, ANGPT1, EDIL3, PBX1, HBE1, CRNN, FTMT, SMIM21, NTRK3, ARB2A, FCAR, REC114, KIRREL3, ZNF232, GK2, CLEC3A, TMEM174, OR2L13, CD1B, LCE3D, TLX1, BARHL2, RP1, OR2Z1, PACRG, SPRR2D, OR5D18, SEMA3A, SPART, OR2B11, GRIN1, NXPH1, COL5A1, HOPX, EPHA7, HHLA1, PDE10A, ODAD2, SPATA4, ZSCAN30, SEMA3C, ESRRG, ASCL4, DYNC2H1, OR6Y1, ANKRD7, TRIL, ABI3BP, NTM, OR6X1, SIX1, MIXL1, A2ML1, PGK2, FMOD, POU6F2, SCHIP1, SYT16, CDH13, SLC6A18, NTNG1, OR9A4, OR5W2, BTNL2, H3C12, CLEC1A, SLC35F3, MYO3A, ZNF229, PLA2G4A, REG3G, SDK1, PRRX1, LSAMP, OR1C1, KCNK9, TNNI3K, CCDC102B, CARD11, OR5K4, SORCS1, ATP10A, SPRR3, MYT1, OR1A1, TBX15, RBFOX1, ITGA4, KRTAP11-1, POU4F1, SPHKAP, ZSCAN1, NYAP2, CSMD3, VWC2, UTP23, NPAP1, AGBL1, FAM178B, IGSF11, MMP26, TMEM132B, C1orf94, TEKT3, HOXD11, OXCT1, NRXN1, SIRPG, DGKB, KCNT1, SPRR1A, IGF1R, RIT2, RYR1, SLC1A6, OR51A7, ELAPOR2, MYOCD, DOCK2, ZNF677, SERPINB13, SPRR2G, XIRP1, COL12A1, TMEM163, LRRC4C, GRM6, L1TD1, PLCL1, ATF3, SLC24A2, SATB2, PDHA2, OTX1, CACNA2D1, CCDC178, PLD5, OR51B4, FLG2, USP44, TM6SF1, CFAP90, OR52L1, OR4C15, OR14J1, SSBP2, CD1E, TSSK1B, FHIP2A, MS4A3, PDZD2, SYNPR, CMA1, MS4A2, RBFOX3, SYT10, FCRL1, PEG3, ERICH1, KCNH5, TBC1D22B, SCN11A, LAMC3, KCNS2, DAOA, IVL, TRPC7, MKX, LDB2, OR51M1, KCNQ1, PPP1R17, TM2D3, KRT33A, GABRG1, ARPC1B, TCERG1L, ZNF521, LOXHD1, NLRP3, RCVRN, ACSF2, CCDC60, BDNF, PITX2, KCNK18, VIM, AHRR, FBXL7, KIAA0825, PCBP3, FGF6, SLC35F1, RGS7, ZIC4, GTF2A1L, OR4A16, FZD7, CD5L, SNX31, OR9G4, CCN4, OCA2, ACTN2, SAMD12, MB21D2, SERPINB7, OR5AS1, NFATC2, UCHL1, ADAM12, DRC5, MGRN1, PIK3CD, FABP4, LILRB2, SDR16C5, SOHLH2, STK32B, SYT14, OR10G4, TMEM240, KRT71, MMP16, OR6N1, PRR16, THSD7B, MS4A13, CAMTA1, P3H2, TMPRSS11A, ROBO2, PRDM16, SLC16A1, PROKR2, NCKAP1L, OR51E1, RIMS1, BMPER, SHCBP1L, EBF3, ISL2, TSNARE1, LCP2, STOML3, PCDH9, OR4D5, OR5B12, CLCN1, BTNL9, OR51B5, PLB1, EPHA3, PHF21B, LRTM2, TENM2, DOCK10, LCE6A, TUBA3C, KRTAP25-1, ELSPBP1, TFAP2D, LY75, LAMA2, KIF2B, EPHA4, HBG2, RIMBP2, GRXCR1, ST8SIA3, TSBP1, ARHGAP15, MC4R, C9, YBX3, OR2AG2, IL21R, MC2R, MARCO, SLIT3, TPK1, KRT1, KPLCE, JDP2, ESM1, RNF150, OR14C36, PCDHGA4, ADAMTS2, OR2W1, FAM180A, SPRR2F, PMP2, PLPP4, ZNF793, ADGRA1, NAA11, OR6K2, SACK1B, ZNF311, OR10T2, INA, SERPINB12, DRD3, GALNT13, DLC1, PNMA8A, INPP4B, ADGRB1, PAK6, IGSF5, RNF135, FCRL3, AMPH, CPXM2, SIRPD, PAX3, GRM3, GPC5, GSG1L, CCL11, PRR21, TSC22D1, FSHB, ZNF415, ATP2C2, CLEC4M, GALNT9, CRISPLD1, RIMS2, SPRR1B, PLXNA4, UNC5D, OR4D11, PTGER3, EDN3, SLC12A5, ADAMTS18, ODF2L, CFAP77, H2BC9, DUOX1, ASIC2, GABRA6, NELL1, CMKLR1, DEFB118, COL22A1, ZFPM2, FPR1, CTBP2, HS3ST4, ASB18, CHRNA7, VN1R2, ERC2, PTP4A3, NOS1, KPRP, PDYN, MNDA, SLC39A12, IKZF1, ANKS1A, LMTK1, BASP1, IZUMO2, RPS6KA2, CACNA1E, GPR63, SF3B6, OPCML, MGAT5B, BMP4, IL17A, OR4K5, OR6A2, NMUR2, DPP10, HS6ST3, CPA4, TMEM71, FCRL2, COL6A6, JPH3, SIX2, REG1A, KCNK2, OR6T1, KRTAP20-2, ARHGAP8, TLX3, OR8S1, PTGER4, VSTM2A, CCL8, OR6K3, CA10, NMS, FGF1, FAM43A, KRTAP19-2, LHFPL6, FBN2, SPATS1, CNTN6, B4GALNT1, KIR2DL4, ZNF347, TBR1, NLRP8, MEIOC, OR10AG1, ZNF154, SORCS3, OR51T1, RGS21, CADM3, OR1M1, PATE2, COX19, HOXD8, HDAC9, GABRB1, GML, FMN2, IL22, HYDIN, DRD2, ATP13A4, CDH4, SFMBT2, TRIML2, KIF26B, OR51F2, ASF1A, CNTNAP2, PPDPFL, NALF1, SLC67A1, TSHZ3, FOXE1, OR6F1, FOXP1, LCE2D, GLRA1, ACACB, ILDR2, FGF5, OR2C3, OR2G3, SDK2, NID1, PXDN, ATP8A2, PTPRN2, SPATA16, CDH8, WNT3A, PITX3, PCSK2, OR10G9, RXRA, FAM194C, NFATC1, OR7A5, LUC7L3, DCAF4L2, OR8K3, RYR3, FLG, TCHH, DDX25, SYT4, SLC41A3, DACH1, PFKP, KCNJ2, NEGR1, TIMP2, SIRPB1, VWDE, ST8SIA5, OR11A1, POSTN, PPP2R3A, PACS2, FOXD3, PELI2, MSX1, KRTAP13-1, CACNA1A, MYF6, CD1C, SPRR2A, CFAP299, DBX2, HMGB4, PDPN, KCNA3, APBA2, OR7C2, OR10A6, NTMT2, CPNE4, NKX6-2, MYO10, CALN1, DNAH17, SCUBE3, SCN7A, ADARB2, OR51F1, VIPR2, CACNB2, ASTN1, SMOC2, CACNA2D3, TSGA13, ZFP2, LEMD1, ZSCAN18, ADAMTS12, HBB, RGMA, TMEM132D, DEUP1, NLRP5, COL4A2, MAGI2, HOXA9, WFDC1, OR51I2, GUCY1A2, LAMA1, TAFA5, CTNNA3, CYP24A1, TAS2R16, PPP1R3A, ERBB4, ALLC, ADAP1, LDHB, PTN, FCMR, KCNQ3, PODXL, KRTAP24-1, FOXI3, FMNL2, KCNJ16, EYA1, GCSAM, TRIM58, NKX3-2, NCKAP5, PLAAT1, TMEM108, KDR, BICDL2, SPEF2, RGS12, CCNA1, CCR2, COL4A1, PDE1C, HACD1, OR13C8, NDST4, NLRP14, ZNF518B, KRTAP13-2, CHRM2, LIMCH1, SLIT2, DLGAP2, KRT27, PTPRB, CLDN5, RASL11B, CLDN10, KCNMB1, CDH9, HRNR, OR5I1, SYT11, LRRC3B, SYBU, CHIA, CPAMD8, ALDH1A2, ATP13A5, OR2D2, OR52B2, OC90, PKDREJ, FSHR, PMEPA1, OR10K2, USP29, OXR1, SLC7A14, TMEM132C, CDC42EP5, IGSF9B, MBD3L1, MUCL1, SPTA1, MUC21, PHACTR1, NEUROD6, TCHHL1, UST, OR2M3, CACNA1C, MRTFA, IL18RAP, SLC9A2, CD200, TEX29, ALX3, CACNA1H, TPO, OOSP2
Column: 12885_2025_14693_MOESM1_ESM.xlsx-Table_S2-Unnamed_9

Genes (43): PKIA, KIFAP3, SH3YL1, NLRP1, DEF6, SLC39A12, FKBP1B, HLA-DRB5, BTN3A2, LSG1, PLCL1, COQ8A, ARPC1B, ZNF202, HLA-DQB1, OR2L13, LMTK1, S100A12, CDH8, KRT1, MUC5B, UBE2Z, YIPF5, SCAPER, DUSP22, ZPBP, CNTN4, HLA-DQA1, PENK, FCN1, ACTN2, COL6A6, CD83, SAXO6, OR6K3, ST6GALNAC3, FAM167A, RABEP1, KLRC3, TADA1, IL18RAP, TRIM27, EDN3
Column: 12885_2025_14693_MOESM1_ESM.xlsx-Table_S4-Unnamed_4

Genes (13): TRIM27, BTN3A2, IL18RAP, FKBP1B, PLCL1, ARPC1B, EDN3, RABEP1, S100A12, HLA-DRB5, OR6K3, DEF6, CNTN4
Column: 12885_2025_14693_MOESM1_ESM.xlsx-Table_S5-Unnamed_3

Genes (42): STAM, HLA-DMA, SH3YL1, SIRT5, IGSF11, ST6GALNAC3, CNTN4, SAXO6, SCAPER, ZNF391, TRIM27, ZPBP, IL18RAP, PLCL1, BTN3A2, DUSP22, PKIA, SPTA1, KIFAP3, ZFP57, PENK, ZNF202, BAG6, LSG1, ARPC1B, DEF6, LMTK1, KRT1, OR6K3, CDH8, COL6A5, FCN1, MAEL, UBE2Z, S100A12, FKBP1B, KLRC3, EDN3, ZNF232, SLC39A12, RABEP1, HLA-DRB5
Column: 12885_2025_14693_MOESM1_ESM.xlsx-Table_S6-Unnamed_2

Genes (8): BTN3A2, ARPC1B, RABEP1, C4B, S100A12, OR6K3, HLA-DRB5, ZFP57
Column: 12885_2025_14693_MOESM1_ESM.xlsx-Table_S7-Unnamed_4

Paper: PMC12333189
